Gene lists read by software from the paper's tables and supplementary files (Rummagene). Names were converted to human gene symbols, whatever the organism studied; row order is not kept.

Genes (10): ALKBH5, FTO, METTL3, RBM15, WTAP, YTHDC1, YTHDC2, YTHDF1, YTHDF2, YTHDF3
Column: Table_2.xlsx-Sheet1-Unnamed_1
Caption: 2. The m6A writers, erasers, and readers used in this study were listed in **Supplementary Table 2**  Click here for additional data file

Genes (9): ALKBH5, FTO, METTL3, RBM15, YTHDC1, YTHDC2, YTHDF1, YTHDF2, YTHDF3
Column: fmed-09-959388.pdf-0-TABLE_3; fmed-09-959388.nxml--Unnamed_0
Caption: analysis to determine whether m6A-related genes are risk factors for pSS. As exhibited in **Table 3**  The expression of METTL3, RBM15, ALKBH5, YTHDF1, YTHDF2, YTHDF3 YTHDC1, and YTHDC2 in equationMETTL3RBM15ALKBH5FTOYTHDF1YTHDF2YTHDF3YTHDC1YTHDC2Constant

Genes (12): ALKBH5, FTO, ISG15, METTL3, RBM15, USP18, WTAP, YTHDC1, YTHDC2, YTHDF1, YTHDF2, YTHDF3
Column: fmed-09-959388.nxml--Gene_name

Paper: PMC9710536
